Paper: PMC10746527 (part 1 of 4)
Source: Rummagene, which extracts columns of genes from supplementary tables. Genes are given as human symbols even where the study used another organism, and not in the table's order.

Column: mmc2.xlsx-Raw_File_-_Protein_Groups-Unnamed_6
Caption: Supplemental Table 1
Genes (1056): FAM168B NUDT5 SLC16A1 FN1 KRT78 PSMD10 DPP6 CNOT1 RHOA ITGB2 ITM2C RPL14 MACROH2A1 PRPF40A MYL6 FARSA USP14 CD99 SIT1 CAPN6 NPM1 IPO9 CFL1 RAB2A CCT8 MTA2 GOT1 FASN EPRS1 TCP11L2 KRT13 NHERF1 ASNS SLC29A1 SEPTIN1 TGFBR1 PEF1 FMOD TAGLN2 PLPBP MATR3 ACO1 DAZAP1 PFDN5 VPS37A HLA-B EWSR1 SLC1A5 AP2B1 C16orf54 PSMA5 RPS17 HLA-G NAPG PSMD13 NRAS KIF5B NCAPG ARHGDIB DNAJC13 CEP55 ITGA2B FLOT2 VASN SRSF7 USP5 ATP1A1 ABCC1 GLO1 TNIK HNRNPR ARPC3 RAB35 FGA EIF3M FERMT2 RASA1 SYNGR2 PAG1 AIMP2 RPSA CD6 AP2M1 RHOH PSMC1 PSMA4 TARDBP NARS1 PDCD6 GNAI2 RAP2C GRWD1 RPS3 DIP2B EIF6 BOLA2 PALM2AKAP2 XPO5 MAGED2 TSPAN4 GALNT7 HRAS RAN EIF4G2 RPLP1 CEP192 DKC1 RAB14 CCT3 GFPT2 PDZD11 UBE2M LDHB RAP1A TRA2A HSPG2 PA2G4 CD59 COL1A1 RSL1D1 AP2A1 JCAD SEPTIN7 VPS37B RHOC CLTB GNAS ITGAL TOR3A ATP6V1A F2RL3 HNRNPA1 EHD4 RGN S100A6 HUWE1 PTPRK CHMP5 IQGAP2 CAPG ATP5F1B FXR1 ATP1B3 IMPA1 RAB10 ILF2 NIBAN2 LAMC1 GAPDH RPL6 DBNL SLC2A1 BUB3 CAPN5 VANGL1 RACK1 GNB2 SLC3A2 CCNY PCMT1 HLA-A ACOT7 CLN5 CD47 PSME2 TSPAN5 SH3BGRL NAP1L4 DDX19A PSAT1 RSU1 STX7 KRT14 RPL5 DSG1 ITK PDHA2 WDR20 TTC9C VCP CCT4 NSF CTSD APOC3 ANP32E NUTF2 PKN1 DHX15 H4C1 IGLL1 PAFAH1B2 TUBB4A RAB3D SLC4A7 SLC39A10 KIF11 PGLS DPY30 PDIA3 TUBB4B HNRNPH3 HELZ2 MCM2 XRCC6 PFKP HSP90AA1 CTBP1 CPNE1 TOP2B RRM1 U2SURP WASF1 IFITM2 SLC43A3 RHOF PTGES3 EVC SCAMP1 ARPC1A SP100 ABI2 SCAMP4 ITM2B GEMIN5 UPF1 KDM5A SLC13A4 NCKAP1 PTPN6 IPO4 PSMA3 NPEPPS EIF2S1 PABPC4 EHD1 SKP1 CD244 GRB2 FLNA SUB1 RPL15 GNG2 SERPINA12 ADAM15 ARHGAP30 PAICS GDI2 HNRNPU BBS9 MAP4K4 COPB2 SCRIB CHORDC1 ADAM9 TNFRSF8 PPP1CC TMOD3 POLR2H RPL19 TUBB8 SPN CD48 RPS28 ADGB SELL CLIC4 SERINC5 RAP2B EFNB2 POSTN MPP1 MICALL1 RDX UFM1 MDN1 ESD ABI1 DDX17 TNFRSF10B NAP1L1 HYOU1 GMFG APRT WDR82 PPP1R16B PRKDC TRDN CACYBP RPA3 GALNT2 ATP2B4 RPL30 SNRNP70 REXO4 DDX46 ITGB1 RUVBL1 FGB PLXND1 GNB4 UBE2C MYH10 MSN ARF5 VPS37C PTK7 SLC12A7 PSMC6 CD38 RPS14 RAB11B UBASH3A HNRNPL CD55 LIME1 TPP2 SLC1A4 IGF2R SRSF6 NPW RPL4 MBLAC2 LDHA NEDD4 YARS1 SRRM2 SNF8 PSMA1 PACS1 FIS1 CLEC3B TPRN NECTIN1 MYO18A GP1BB UBE2L3 TCP1 PSMD8 TSPAN9 FLG2 RPL3 LARS1 KRT1 NRXN3 SF3B5 DAAM1 GAK DLG1 CD63 SRSF11 RAB8B RAB5B TUBA4A HNRNPF CNDP2 IQGAP1 SRGAP2 RIPOR1 PEBP1 SMC2 HRNR CLEC4A TSPAN15 YWHAZ CCT6A CAPNS1 RPL22 TRPA1 CDK6 ICAM1 RAB8A SPTBN1 MAPRE1 MTNAP1 STOM THBS4 TSG101 ANKK1 PEPD TTLL5 RASA3 PSAP DNAJB1 STXBP3 LYPLA1 RAD23B APEH TSC22D4 WASF2 DARS1 LAMP1 PTPRCAP FMNL1 TNIP1 EFNB1 PREP OR14K1 ACTR2 EIF3B EIF4A1 G6PD VPS35 EPB41 OXSR1 ADAM10 CD37 VAMP2 GORASP2 CCT2 VARS1 MAPK14 KIDINS220 VCL ZFP36L1 KRT10 EFR3A PDCD10 SNRPF TLN1 ARPC1B MARCKSL1 ABRACL GPA33 HHIP PGK1 MYO1C RPS5 STMN2 ATP1B1 AURKB ITGB7 ALB ALDH16A1 EIF3E DAG1 PRPF19 CD4 RYR1 NOTCH2 SNRPD1 YWHAB TNPO3 NRXN1 ENO1 RNF20 RAB1A BROX YWHAQ THUMPD3 M6PR EEF1G ANXA7 PLXNA1 RAB21 CDC42 CD5 DEUP1 RAB27B S100A11 PDCD6IP CAT CXCR4 TPI1 SMC3 RPL9 SRI GART MASP1 ACTR3 AHNAK CLTC NONO PPP2R1A DIP2A PHF5A YWHAE DGCR8 OSTF1 RO60 LRRC1 TTI1 SRSF2 TBC1D15 S100A10 FAM3C SRGN RANBP1 CORO1C HSP90AB1 LDLR SLK ALCAM RTN4RL2 VPS4B FMNL3 FARSB COBLL1 RASA2 POLR2A PDHA1 SND1 SLIT1 XRCC5 VPS28 PKM INCENP SF3B3 KIF20A SLC38A5 PTPRC DSTN GNA13 CD53 EEF1D SLC38A2 TAOK3 ARL1 PTTG1IP TNFRSF1A ITGA5 ITGA4 GPC2 UBASH3B CTPS1 PFAS ELOC EIF4G1 ELMO1 HSPA8 GNG11 CAB39 FHL1 FLVCR1 THEMIS SBF1 RETN TOP1 RHBDF2 KIF23 MPZL1 DHX30 SLA KRT9 CCAR2 SNRNP200 ANXA6 CD7 RNASE4 SLC4A1AP PLEKHO1 CD82 IST1 ACTN1 PACSIN2 PRKAR1A NOP56 CROCC CYFIP2 CXADR PRMT5 ZAP70 MIOS SVIP TTYH3 CXXC4 CAPZB SLC44A1 CTNNB1 STIP1 DYNC1H1 PABPC1 CNN2 DNM2 PTPRA TNFAIP8 PRDX2 COPG1 TRIM28 PRPF8 DNAJA1 DDX5 PPA1 COPA PFN1 STX6 DBN1 AHCY LGALS1 JPT1 CAPZA2 ICAM3 MFGE8 ARHGDIA CHMP1A FLII PARD3 UTRN PSMD3 F11R GCN1 RP2 GNA15 MYH9 ABCF1 FABP5 COPB1 DCTPP1 OLA1 EXOC4 NFKB1 AGRN CORO1A PSMC2 MAPRE2 PRDX6 GNAQ DPYSL2 RIPOR2 PSMC4 SRP72 SGTA ARRDC1 TTC7B GOLGA7 SCAMP3 TRAT1 GALK1 SDCBP2 GAR1 ACTB DNPEP DEF6 MIF GSPT1 SEC13 YWHAH ATP2B1 EXOC2 ALDOC IARS1 CLEC1B ARL6IP5 PSMD2 FKBP4 VTA1 RPL24 ABCE1 HNRNPK SRP68 ZDHHC5 TM9SF4 ARF6 SSB NAPA ABI3 MTHFD1 NLRC4 RAB11A NOTCH1 HNRNPM RPL27A VPS25 PIP4K2A SMG7 TIMP1 BANF1 DYNC1LI1 DDX21 SF3B1 CNP ACACA TGFB1 PARVB BSG ZDHHC20 ACLY TMPO MSH6 ACTR1A SNRPD3 RPL11 TBC1D10A TGFB1I1 CUL3 DNAJA2 RAP1GDS1 RUVBL2 RPL12 MINK1 HSPA4 ACP1 SLC30A1 RPL18 CD320 TMED10 TRA2B EGFL7 RFTN1 PHGDH ESYT1 UNC45A RPL32 RAB22A GRK2 PSMD14 PSMD7 YWHAG MAPK1IP1L NPM3 CAPZA1 PCNA PI4KA ITGB3 PELI2 DTX1 SRP9 LNPEP KRT2 SCAMP2 ARHGAP45 DCUN1D1 MYO1G GPSM3 PSMD12 GRK6 STXBP2 CYRIB SH3BGRL3 RPL28 SPTAN1 BZW2 DIAPH1 IL2RG MCM7 SNRPE ICAM2 CARM1 AASDHPPT RPL13 DCP1A ANXA1 FMNL2 IPO5 ARPC2 ALDOA FGG UCHL3 RACGAP1 STK39 RPL22L1 ATL3 TAOK1 BCAT1 KRT6B SLC39A14 PGD TWF2 EPB41L2 DEK TMC8 ANXA5 KPNB1 SRSF3 DDAH1 CHST11 DAB1 WDR1 CLTA ARF4 RNH1 CD2AP SERPINA10 GNB1 RPS24 VIM GNG5 CD44 ETAA1 EIF5B EDC4 FUS EIF3L GFPT1 RPL8 SLC7A1 TMC6 CLIC1 CD81 HEBP1 MDH1 TRIM25 NOL3 EHD3 CDC123 TUBB1 VAT1 ARPC5L STK24 TARS1 H3C15 VPS29 TSPAN7 MITD1 SERBP1 CHP1 SORT1 PPP1CA S100A1 STX4 LIMD1 ATP11C GPI RAP1B ADH5 TMEM109 PTPRF AARS1 DDX39A OTUB1 NEDD4L TSPAN2 CAD CHMP4B LMNB1 CIB1 PSMD5 ACTG1 TBC1D10B TNFAIP3 HS2ST1 RPS4X HSPH1 JUP CD226 SELENOI ACSL4 PRDX1 EIF5 ITGA3 PSMD11 MOB3A RHOG CSE1L MME PARP1 ARCN1 AP2A2 GLG1 CACNA1A BAG2 KRT5 RPS2 CALR HNRNPA3 ACTBL2 RBM39 THOC2 NSUN2 RPS8 NOP58 SLC19A1 TKT IGSF3 RPS7 PLIN3 SFPQ ITGA2 CMPK1 EMB RAG2 PDIA6 NHERF2 RPS12 CCT7 TSPAN14 LYN GTF2I ANK1 GOLM2 LCK EFHD2 RPL7 RAB7A RPL18A DOCK2 ITGB6 PSMD1 COTL1 CYFIP1 CC2D1A H3C1 RASAL3 RPL35 EIF2AK2 EZR TUBB RAC2 EIF3F TBC1D10C RNPS1 SNU13 UBE2O KRT77 ZC3H13 CSK PLXNB2 PPIA SMIM24 UBA1 SDF4 B2M GLIPR2 PLEK ZC3HAV1 ATXN10 COPS5 MVB12A KRT16 LIMS1 PELP1 CADPS2 RAP2A STS KPNA2 SLC7A5 PSMC3 GSTP1 TTLL12 RPLP2 WARS1 RPS6 SRSF1 CDC37 ATIC FSCN1 ACTN4 MVB12B TXN LTA4H RPS9 RFC4 SUPT16H PAFAH1B3 PNP SNRPD2 AGTRAP DDX20 RARS1 INF2 ITGA6 NTN1 MCM4 SERTAD2 BRK1 HSPA5 TUBA1B RPL21 NCKIPSD ERBIN NCAPD2 ARL6IP4 EDIL3 PRKCB CHMP6 STK10 CDK5 TFRC TEX30 SMPDL3B CSRP1 SYNCRIP NUCLEOLIN CCDC59 TOM1 JAM3 PTMA FILIP1 NF2 IGSF8 TULP3 NDRG3 COPS3 CAPN1 PGM1 MCM6 HAT1 HNRNPA2B1 PZP CAP1 DMBT1 TPM4 CAND1 PARK7 RPL29 RPL10A RPL7A THBS1 PNMA2 TM9SF2 AIMP1 PACSIN3 ILK HLA-C GNL1 VPS36 DHX9 PTP4A2 FLOT1 PLEKHB2 RNF149 RPA1 GLRX3 TWF1 FAM234A CDC42SE2 NCKAP1L LCP1 ARHGAP31 RPL23 GNAI3 NUDC SLC12A2 ABCC4 DDX1 ARHGEF2 SNAP23 SDCBP EEF2 HNRNPD GNGT2 RAB5C SLC16A7 IMPDH2 UTP15 PRDX5 TRIM23 C12orf57 EFTUD2 LAMP2 MCM3 CSNK2A2 PCBP1 CD28 LUC7L3 RPS3A TMSB4X PSMC5 RIC8A ANLN CCT5 STMN1 RGS19 PPP5C TINAGL1 SSRP1 ANXA11

Column: mmc2.xlsx-Peptides-Unnamed_38
Caption: Supplemental Table 1
Genes (1270): RPS24 RPL7 TNIP1 ENO1 YWHAZ RAB11B A1CF PLXND1 SMAP2 TNPO3 PAICS EIF6 ZNF19 EZR EFTUD2 PSMD12 HSPG2 BMP2K EDC4 GNAS CXXC4 TCF20 FLOT2 ACTG1 AP2B1 GRWD1 GOLM2 PPP1CC C4A ICAM1 KNG1 MME PLXNA1 ATP13A3 LRAT TUBB4A KTI12 TBC1D10B ADAM15 CAPN1 ARL6IP4 CDC42SE2 GAR1 GP1BB RPS8 HSPB3 MICALL1 NLRC4 VASP RBBP4 GC DKC1 GEMIN5 USP14 GAK CYP3A43 MDH1 SMC3 AASDHPPT RSU1 SPN TBC1D10C POLR2A PARD3 JPT1 RUVBL2 PSMD11 ARHGDIB TPRN ZFHX2 PSME2 SLC44A1 DDX1 EEF1D DNM2 FASN RELCH LUC7L3 CD28 DACH2 NOTCH1 ITIH1 TBC1D10A SLFN14 ITGA3 TARS1 ARHGEF2 RAN PRDX5 FREM2 SSRP1 HRAS CEP55 ITGB1 TOR3A ARPC3 AHNAK DDX19A PALM2AKAP2 PLTP DDX20 PTMA SNAPC1 NUP214 NOTCH2 IGSF3 MCM2 TTLL7 CPT2 CALR MSRB3 EEF1G SLC16A1 TCP11L2 THOC2 RPS27A IQGAP2 DDAH1 VAMP8 ITGA5 S100A11 NOP58 VAT1 TBC1D15 LIME1 TUBA4A DYNC1LI1 RPL5 TSPAN2 DBNL CD44 NAV1 ARF4 TRPM5 TOP1 CDC42BPG ANXA3 HAT1 BMP10 TRIP11 CAT SERPINF1 SRSF7 RPS3 SLC2A1 CKB SLC4A1AP PCMT1 TRA2B A1BG HHIP ZNF75A STXBP3 RAB2A ARHGDIA NTN1 RANBP6 PPP1R16B PTP4A2 VANGL1 PABPC1 PA2G4 EFHD2 SLC3A2 PPP6C TAOK3 UNC13C PHF5A IMPDH2 DDX17 NSUN2 GNGT2 GPN3 MACROH2A1 SCRIB ARCN1 TWF2 GOT1 KRT1 SYCP2 SDF4 PSAP SHANK3 CEACAM7 CFAP43 ARL4C CAP1 CMPK1 S100A6 TOP2B PSMC3 STS TRIM23 LRRC1 POSTN LIMD1 TSPAN7 PLPP1 SRGN ZC3HAV1 PLEKHB2 DAB1 RAP1B GAPDH RPL11 SYNGR2 PPP1CA UTY PLPBP PHGDH ACOT7 ZNF708 IGLL1 CSNK2A1 NARS1 HBA1 RPL18A TNFRSF8 SLC30A1 ANP32E NOP56 TSPAN5 TMEM116 BROX PPA1 HNRNPH1 USH1C RAB8B FAP ITGB3 ADGB SERPINA12 AIMP1 SVIP TNFRSF1A INTS4 AHCYL1 ALDOC GLRX3 PRPF19 CHP1 GRK6 RPS9 ASNS RAB27B BANF1 THBS1 RAB22A RPS7 NEFH MYL6 NAPA STOM ACTN1 TUBB8 UTP15 PI4KA ITCH BAG2 PSMA1 ACO1 VPS37B RPL13 RANBP1 MTA2 KRT2 SMPDL3B TCERG1 RPLP1 CFL1 RAB1A PTPRC LCK RPS4X TMOD3 RAPGEF2 CEP135 ITGAL ANKK1 ATIC KRT77 SNRPE PEPD PSMG4 ZNF550 LUM PGLS VCL SERPINF2 CUL3 EXOC4 CDK5 RTN4RL2 ELMO1 EIF3E TSPAN9 EHD3 FMOD SF3B1 RAP2C COPS3 OLA1 FBLN1 DTX1 TSC22D4 RPL21 NPM3 DERA UFM1 ARHGAP30 USP34 PTTG1IP SETD5 RPL30 LAMC1 RALYL UTRN ZFAND2A MSH6 HSP90AB1 TRPA1 CAPZB SDCBP2 AP2M1 HSPB1 PPIA PDIA6 ANXA6 RNF20 IL2RG KPNA2 PLEKHO1 PACSIN2 CCT6A PSMC1 GMFG YWHAG NHERF1 PSMD13 VASN NUTF2 ILK F2 ABCA4 PLIN3 NEDD9 TRAT1 STIP1 SRBD1 ITGB6 MASP1 FGA GPI PARP1 PREP RAD23B PFKP TTC8 ANLN HNRNPU CD53 YWHAB FGG MCM6 C9 MBLAC2 RBM39 ITM2B MITD1 GNG5 CHST11 TGFB1I1 UBTF PRMT5 GALK1 ADH5 CSK RPL29 PAFAH1B3 PDCD10 PRKAR1A AARS1 CSE1L NUDT5 RGN ACTB CAB39 DARS1 PSMD3 FIS1 DYNC1H1 STX4 TTI1 SNU13 KIF11 PLEKHH1 RPS12 PGM1 APOB MTHFD1 PRDX1 VIM IGLL5 M6PR MATR3 ABI1 RPL3 XRCC5 PLEK PGAM1 IPO9 NCKAP1 SLA ARPC2 FARSB PCNA VPS36 DCTPP1 PIP4K2A ADAM10 CDH4 TMPO CCT2 RPL23 UBASH3A EPRS1 TNFRSF10B KIF5B SLC13A4 RPL12 GNB4 C3 LAMP1 APRT PRDX6 RALA ENTPD3 TTLL12 GTF2I TNFAIP8 HUWE1 H4C1 RPL35 TNIK CLEC4A SRP68 PGBD2 LTF THUMPD3 NIBAN2 GOLGA3 HYCC2 RPL10 PDCD6IP PCBP2 VTA1 CXADR HNRNPF ANXA1 ITIH2 CCDC181 MOB3A ACACA SLC44A2 CCT4 DST HNRNPA1 RPS6 SKP1 CSNK2A2 BCAT1 EPB41L2 TEX30 PNP SMIM24 MYLK CD5 RAG2 SELENOI DIP2B FLVCR1 KRT16 SRI GSTP1 CDC123 DOCK2 TLN1 PTPRA CHORDC1 PTPRK DOK6 SNRPF LGALS1 MSN RPL22 ABCE1 ACTR2 MYH10 LMBRD2 DAG1 DNAJC13 CCT8 DAZAP1 SNF8 PDE11A CPNE1 AP2A1 UBE2L3 TUBB1 RAB5B RPL32 TNFAIP3 VPS28 AGTRAP ITGA2B FER1L5 UBASH3B LIMS1 TFRC MAPK1IP1L WASF2 SP100 CTBP1 BOLA2 VAMP2 PLK1 PELI2 CADPS2 MCTS1 CNN2 PACSIN3 USP5 RPL10A KMT2C RPS14 DEF6 IQGAP1 NBN PPP2CA PTPN6 RNF149 ICAM2 PELP1 AP2A2 SRSF6 MAP4K4 SRSF2 EFNB1 MINK1 HNRNPD UPF1 CACNA1A CNOT1 DIAPH1 DEK FHL1 NHERF2 HNRNPH3 PPP3R1 SCAMP1 MAGEB1 TBC1D8B CYRIB CCT5 SSB ADAM9 SLC1A5 CAPG SCAMP4 FLII RPL15 GPA33 ZDHHC5 PSMD14 PRKCB TRPM3 ANXA7 TM9SF2 NAA35 NF2 SLC12A2 SLC7A5 LARS1 ABI3 TDRD10 SSC5D ACP1 RAP2A RPL27A EMC1 SRGAP2 ALCAM DAPK2 DAAM1 RASA1 EHD1 GPC2 POLR2H MCM3 TPP2 MARK3 LGALS9 FN1 GPSM3 DHX9 CECR2 HLA-B ATP5F1B DPY30 ATP6V1A GLG1 IST1 CAPN5 SERPINA7 EMB RAP2B TRDN SH3BGRL MAGED2 CD244 FLOT1 SDCBP DIP2A SNAP23 SLC4A7 GSN SLC38A2 EIF4G2 CTSD GNAQ GNAI2 MPP1 FLG2 RIC8A NFKB1 LNPEP RPS5 EFR3A KPNB1 RDX ESD TKT ACLY CHRNA4 KRT78 AHCY DPYSL2 THBS4 CTNNB1 ATP5MF CYFIP1 PKN1 SFPQ SERTAD2 PTK7 MYO1G ANK1 GNG2 ICAM3 CSRP1 NECTIN1 UCHL3 FMNL3 JUP ATXN10 MYO18A SBF1 CORO1C PTGES3 TSPAN15 RAB7A DRC1 RAB14 ACSL4 RPL28 ANXA2 SMPD4 STMN1 HNRNPK TMEM109 CROCC EIF4A1 RPL24 NOL3 PGD IPO4 ITGA6 CARM1 CD4 GPD1L SRSF1 TINAGL1 MIOS NUFIP2 F2RL3 PKM ATP11C SF3B5 EPB41L5 HSPH1 THNSL2 TUBB4B ARPC1B NUCLEOLIN INCENP ZFP36L1 LDLR GRB2 PSMD2 ABI2 PARVB APOC3 PSMD7 DNAJA1 PSMD1 MCCC1 PLG SND1 ITM2C STK39 RAC1 H3C1 TBC1D13 CAPS ATP1A1 H3C15 RNASE4 CEP350 SUB1 WASF1 HLA-G RASA2 CD47 FKBP4 ARHGAP45 PIGQ SYTL5 CORO1A GNA15 LDHA UBA1 SRSF11 PKP4 KRT14 PAFAH1B2 ABCC4 COTL1 NAP1L1 CNDP2 CNP GART PRKACB RAB3GAP1 KIF3C EIF2S1 PRKDC KIF23 GCN1 CD37 FSCN1 VPS4B SLK COPS5 MAPRE1 DAAM2 SERPINA10 HLA-A SLC39A14 RETN SCAMP3 SIT1 ARL6IP5 PSMD8 RPSA CHMP1A TXN RAB10 TSPAN14 CIB1 HNRNPA2B1 RBM18 CDC42 PRKAA1 RPL7A MDN1 ABRACL CIMIP2A TPH1 SORT1 HNRNPR VPS35 EIF3B TFR2 STX6 FXR1 VPS37A GFPT1 LDHB GOLGA7 FRYL TPM4 YWHAQ TMED10 DCP1A ATP1A2 IGSF8 PNMA2 HLA-C ETAA1 PSAT1 U2AF1 VPS29 LMF1 TTC21B PTPRF COPB2 RARS1 GNAI3 TRIM28 CLTB ACTR3 CLVS2 PPP2R1A RAB21 HSPA8 BZW2 KIF20A DEUP1 RPS28 DDX46 ANXA5 CFL2 CD6 PSMA3 HSPA4L SLC19A1 PRDX2 TIMM23 YES1 ALDOA SRRM5 STMN2 MCM7 C5 RPL14 NCKAP1L TM9SF4 RPS26 PURA RACK1 RAB8A ILF2 GINS2 TTYH3 MYBPC2 FUS FOXN2 EIF5 PAK2 ARPC1A SNRNP200 ERBIN ARF5 RPLP2 YWHAH CAPZA1 EGFL7 UBE2M SP1 MFAP1 GORASP2 GSPT1 ZC3H13 RNPS1 ANXA11 SF3B3 ATP2B1 SRSF3 ATP1A3 PDCD6 RO60 TMC6 RHOC TM9SF1 NCKIPSD WDR20 NPW DDX3X COPB1 DDX5 SLC38A5 LRRIQ3 CPN1 EPB41 LMNB1 PYGL GNL1 GFPT2 GALNT2 AURKB RAB35 FLNA NONO RP2 TCP1 CAND1 GNG11 GPC1 BSG ZNF200 FAM3C DNPEP HABP2 DSTN CD82 NPM1 NUCB1 SNRPD1 MARCKSL1 MVB12A ELOC EIF5B CTDSP1 RPL13A EPHA8 IFITM2 VCP CLIC1 RPGRIP1 ACTR1A SNRNP70 PRPF40A CAD CTPS1 RPS17 PFN1 NRAS RPS3A NAP1L4 SNX19 PSMA4 EIF3M GNB1 STXBP2 MIF MYH9 NIPSNAP3B MPZL1 STIMATE ZDHHC1 TOM1 NRXN3 CD55 PSMC6 CD226 SNRPD3 TSPAN4 SNRNP40 DMBT1 FAM234A ACTBL2 APOH CLTC SLC1A4 NSF EXOC2 WDR1 CD63 ZAP70 MOB1B PTPRCAP RHOA EIF2AK2 SERBP1 GLIPR2 EIF3F ATP1B3 PSMC5 PEF1 RUVBL1 YARS1 ALB HSPA5 DYNC1LI2 RAC2 PPP5C RSL1D1 CAPZA2 TTC7B ATL3 AHSG JAM3 G6PD CYFIP2 RRM1 RFTN1 VPS25 ITGA4 NME8 CXCR4 EIF2S3 PDZD11 SLC39A10 NCAPG HNRNPA3 NDRG3 HRNR STK24 TGFBR1 SNRPD2 CHMP5 MAPK14 CMTM2 HNRNPL KIDINS220 GNA13 RPL19 ST7 EWSR1 SLC16A7 SPTAN1 DSG1 RFC4 RIPOR2 KRT9 EHD4 SPTBN1 TUBB CCT7 TPI1 ATP1B1 SELL OSTF1 ITIH3 CHMP6 DCUN1D1 ARF1 SLC43A3 TRA2A CD7 MYO1C RPL8 APOA1 APOE HNRNPM TMSB4X COPA S100A1 NPEPPS CDC42SE1 C12orf57 AIMP2 ARPC5L KRT10 ITGB2 KRT13 SMG7 INF2 TWF1 YWHAE RGS19 HRG RAP1GDS1 ALDH9A1 RPA1 OTUB1 LTA4H ALDH16A1 CD99 SCAMP2 F11R CACYBP SRRM2 RNH1 RAB1B F10 NCAPD2 SLC25A5 PCSK2 EEF2 NUDC AGRN SYNCRIP TAOK1 CC2D1A SLC29A1 CDK6 HS2ST1 WDR82 RAP1A PGK1 VPS37C PSMC4 RPS2 MFGE8 CLEC1B EDIL3 TMEM260 FABP5 XPO5 MVB12B ITGB7 BCR CD38 CD81 SEC13 SLC7A1 COPG1 RPL6 NEDD4 MED1 PSMD5 PEBP1 OR14K1 GRK2 GDI2 ARL1 BBS9 CD2AP PRPF8 F5 PCBP1 KCTD13 ARID1B RASAL3 RAB3D DLG1 HSPA4 PSMC2 MCM4 CCSAP SLIT1 RPA3 TAGLN ARF6 SH3BGRL3 TSG101 CHMP4A EIF3L PLXNB2 CLEC3B RACGAP1 ITK ZDHHC20 STK10 EIF4G1 CAST NDUFB5 AMZ2 IARS1 SRP72 JCAD IGF2R PFAS ESRRG LAMP2 VAMP3 RIPOR1 GAMT ABCF1 CHMP4B RHOH RHOF CAPNS1 ARRDC1 RPL22L1 PDIA3 GALNT7 LAMTOR1 TAGLN2 B2M RPL18 C16orf54 S100A10 RBX1 TLL1 PPP1CB KCTD3 CD59 FARSA GNB2 ACTN4 ARHGAP31 TRANK1 RPL4 CD320 NEDD4L COL1A1 U2SURP COBLL1 UNC45A EFNB2 BRK1 TARDBP PSMA5 TULP3 FILIP1 DDX39A PTBP1 CAMK2N1 BLVRB SMARCAL1 DNAJB1 CLTA DDX21 HSP90AA1 AKR1A1 HEBP1 RHOG PABPC4 BUB3 SUPT16H CSNK2B MAPRE2 DGCR8 DOCK11 XRCC6 SLC12A7 EVC ITGA2 NFRKB NAMPT CLIC4 NRXN1 WARS1 CCNY RPL9 PSMD10 IPO5 RASA3 CD48 APEH STX7 CDC37 NAPG CCAR2 PAG1 FERMT2 FMNL1 UBE2O LYN THEMIS SRP9 TUBA1B CCDC59 CCT3 ITIH4 SERINC5 TRIM25 HYOU1 LYPLA1 RHBDF2 PZP ATP2B4 PARK7 ABCC1 DBN1 RAB6A LCP1 TIMP1 NUDCD1 UBE2C DHX15 VARS1 OXSR1 RAB5C KRT5 PFDN5 SGTA CAPN6

Column: mmc2.xlsx-Final_Table-Unnamed_6; mmc3.xlsx-Statistical_Analysis-Unnamed_6
Caption: Supplemental Table 1
Genes (1042): NPW GLRX3 CAPNS1 VAMP2 IPO5 RPS5 RARS1 SRSF2 PPP5C PDCD6 MASP1 VASN SSB KRT6B PTPRC TBC1D10B STK10 TNFRSF10B RNF149 GCN1 SLC39A14 DHX15 ATP6V1A YWHAG HUWE1 SLC13A4 ABCF1 MME SH3BGRL3 RNPS1 TRAT1 IFITM2 AHCY PEBP1 GTF2I CLTA TRA2A U2SURP TPP2 GORASP2 TWF1 SNRPD3 TGFBR1 NEDD4L RPSA STMN1 ANXA7 NHERF1 ADH5 SLC2A1 PDHA2 GFPT2 JUP ARL6IP4 RAP2B TRIM28 RPS3A PSMC5 RAN PAFAH1B3 CHORDC1 S100A1 UBE2O TSPAN14 SYNCRIP FILIP1 UBASH3B TAOK1 YWHAB RNF20 SLC16A7 SP100 NCKAP1L NSUN2 CD53 MCM6 NAP1L4 MYH9 PSMD3 SCAMP3 ITGA5 MBLAC2 EPRS1 TNIK TARDBP PGLS INCENP CLEC1B STOM EDC4 PPP2R1A RAB8B PREP CCAR2 RANBP1 AARS1 NRXN1 DIP2A PPA1 TTI1 GNG2 DNAJA2 FMNL1 TRDN AHNAK RAC2 SF3B5 DCUN1D1 TUBB8 COPB2 MSN TPM4 ITGB2 IL2RG PTPRF TNPO3 RGN H3C1 ARHGAP30 GEMIN5 RPS28 SMIM24 ANP32E RAB11B UFM1 RO60 RYR1 VARS1 SCAMP1 CLTC PSMD7 HSPA5 CTSD CD59 RAP2A OTUB1 RPL27A RPL3 CD226 PKM OLA1 RP2 AP2A1 SELENOI SERBP1 NAPA ACOT7 CD38 LYPLA1 ITM2B LNPEP GLG1 CDC42 HYOU1 MVB12B MYH10 LGALS1 NPM1 CAPN1 EIF5B SLC38A2 UPF1 PSMD10 RPL8 EIF4G1 DARS1 PELP1 CAPG NECTIN1 ANXA5 RIPOR2 SNAP23 NRXN3 CEP192 OXSR1 MVB12A NTN1 RAP1A SCRIB USP5 KPNA2 EXOC2 RASAL3 VTA1 PFKP TFRC FN1 PTMA TNFAIP8 TMEM109 NAP1L1 SFPQ RPS12 RAP2C SLC43A3 ZFP36L1 HNRNPR ACSL4 TPI1 TLN1 EDIL3 XPO5 RAB1A MOB3A HLA-C TAGLN2 CCNY PTP4A2 GNAI3 NIBAN2 CCT3 RFC4 PGD RPL15 ITGA6 PARD3 ITGB3 SRP68 TPRN EIF3L REXO4 SDCBP TOP2B EIF2S1 MIOS RPS6 UCHL3 TBC1D15 RHOH TGFB1I1 SNRPE PDZD11 PGM1 TRPA1 RPL22 TWF2 RAB22A DPP6 TTYH3 RPS3 VPS28 RAB14 RAP1B ARPC1A PSMA3 SRSF6 SERPINA12 ABI1 EIF4G2 GRK6 SPTAN1 EEF1G PTPRCAP PSMC6 PHGDH DTX1 RPS9 CXADR C12orf57 PRDX6 COPB1 EHD4 TTLL5 ARPC3 CSK CNP DHX9 PSMD12 PDIA3 PA2G4 SIT1 RPL7 GNAI2 ETAA1 CAPZB GPC2 CNDP2 SMG7 EVC AIMP2 TUBA4A PSMA4 PLXND1 TM9SF2 RAB35 ANK1 PLXNA1 RPLP2 EHD3 ACACA RPS7 CLEC4A NSF PABPC1 RASA3 CD81 ARF5 STX7 FMNL3 GNB2 GRWD1 STMN2 CAPZA1 HSPH1 MICALL1 BBS9 ITGA4 CROCC LCP1 PDHA1 RPL14 TBC1D10C DEUP1 ASNS EFTUD2 NPM3 SNU13 ACP1 HSPA8 CXXC4 RPL18A ACTBL2 GFPT1 IGSF8 SND1 PCYT1B ATP5F1B GP1BB FXR1 AGRN CD320 PTPRK RAB21 ALDOC TRIM25 PALM2AKAP2 LYN TOP1 RPL29 ARPC1B ACTN1 MTNAP1 CD63 DNM2 PPP1CA SLIT1 VCP ESYT1 CNOT1 THBS4 CUL3 ATP2B4 BSG ATP1A1 FKBP4 WDR20 NEDD4 RAB27B CD2AP FGA GNAQ PLEK PSMC2 SLK SRP9 GOT1 PTPN6 ENO1 LDHA GNG5 SRP72 SDCBP2 CAP1 AGTRAP DDX46 EIF3E UBE2L3 ARL1 COTL1 RPL6 DCTPP1 NOP56 MYL6 ACLY FLOT1 FHL1 PPP1R16B GALK1 RAB7A MCM7 MAPRE2 JAM3 RPL12 SEPTIN7 S100A6 RFTN1 RPL11 HNRNPK GALNT2 PCNA MCM3 CCDC59 PRDX5 RPS14 SNRNP200 GPSM3 SLC39A10 MYO1G PFDN5 SBF1 RAD23B ARHGAP31 TRIM23 DDX1 SRSF11 MINK1 BUB3 TNFAIP3 ACTN4 LMNB1 SRSF3 ZDHHC5 WDR1 SOX5 ARHGDIB ACO1 COBLL1 FERMT2 PNP IPO4 RIC8A ICAM3 SH3BGRL RPS2 SNRPD2 BROX RNASE4 NCKIPSD GSTP1 RPL30 CAPZA2 RSL1D1 GOLM2 TSG101 IST1 KIF5B SLC7A1 ILF2 ALCAM CDK6 DKC1 FLNA PNMA2 VPS4B CD44 LUC7L3 KIF20A YARS1 SNRPF PRKDC PCMT1 CD99 DDX21 EGFL7 NLRC4 RAG2 MAGED2 TMED10 GNGT2 STXBP2 DGCR8 INF2 DPYSL2 ACTR3 TUBA1B F2RL3 ICAM2 PRPF40A DDX20 SLC12A7 CORO1A ARCN1 EFR3A MATR3 YWHAH APRT CLTB AASDHPPT IQGAP1 NONO EIF6 TKT STK39 ANKK1 DEF6 PSMC1 EIF3F GSPT1 GPA33 NOTCH1 TRA2B RAB8A PTPRA TTLL12 RPL24 FABP5 TINAGL1 GNG11 RAB11A RPL35 EIF3B EEF1D DAB1 TCP11L2 APEH KPNB1 SKP1 DDAH1 TSPAN9 TSPAN5 HEBP1 CCT8 CD6 PZP DSG1 RPL10A RBM39 SEC13 CLIC1 GAK HELZ2 PELI2 VIM DAAM1 RUVBL2 ABCE1 DDX17 FMNL2 GALNT7 GPI PTK7 LDLR GNB4 ARHGAP45 SRI TUBB PABPC4 NAPG GOLGA7 ITM2C FGB NFKB1 PSMD14 SCAMP2 S100A10 TOM1 ARL6IP5 CD5 STX6 ADAM9 PLPBP ABCC4 DSTN CYFIP1 STS DNPEP DYNC1LI1 MTHFD1 TTC9C GRK2 PSMD11 DDX39A CDC42SE2 PGK1 PHF5A CD47 ARF4 FLII PDIA6 CMPK1 SLC16A1 PAG1 PTTG1IP PSMC4 HNRNPF SLC44A1 APOC3 G6PD PEPD PSAT1 VPS37C ARPC2 NUDC CHST11 PDCD10 PSMD2 IQGAP2 CTNNB1 XRCC5 UTP15 SNRNP70 MTA2 ESD BAG2 EIF4A1 RPL18 MDN1 FLOT2 SCAMP4 CHMP4B PTGES3 LAMP1 CD7 TSPAN15 CORO1C POLR2H DNAJC13 CALR RPA3 IGF2R ACTR2 PACSIN3 SLC12A2 RASA1 EEF2 SERINC5 RDX KIDINS220 RGS19 PDCD6IP DMBT1 EFHD2 DLG1 IPO9 HLA-B SERTAD2 LAMP2 CFL1 NOL3 SDF4 CACNA1A AP2M1 CYRIB AP2B1 CYFIP2 CARM1 TSC22D4 RAB2A ITGAL SLC1A5 BZW2 SGTA EHD1 HSPG2 LIME1 TOR3A PSMD1 ADAM15 RETN M6PR HLA-A GNA13 HNRNPA2B1 TGFB1 HSP90AA1 RAB10 PIP4K2A GRB2 SLC3A2 MAP4K4 NUCLEOLIN TNFRSF1A VCL GAR1 H3C15 CSNK2A2 ITGA2B GLO1 PAFAH1B2 TARS1 ARPC5L PRDX1 TIMP1 MACROH2A1 SNF8 PACS1 TULP3 NHERF2 RIPOR1 CACYBP VPS37A MAPK1IP1L ITK PACSIN2 CHMP1A CAND1 FMOD MAPK14 S100A11 JPT1 RPS24 EPB41L2 YWHAE NOTCH2 SF3B1 KIF11 RHBDF2 ZDHHC20 TMC8 WASF1 RAB3D RPLP1 HAT1 ATP11C DCP1A LCK TCP1 GDI2 SVIP CDC123 VANGL1 HSPA4 GNB1 ACTG1 VPS36 RPL21 FSCN1 PPIA PRPF8 THOC2 SUB1 HNRNPA1 CD244 PI4KA RASA2 MIF SUPT16H PSAP RACGAP1 HHIP MPZL1 PKN1 RSU1 NARS1 TAOK3 RPL9 SSRP1 ATXN10 FARSA HNRNPL SRGN TBC1D10A CD48 CLN5 USP14 SYNGR2 NCKAP1 ARHGEF2 CSRP1 DDX5 BCAT1 CSE1L EZR MFGE8 ADGB GLIPR2 PRKCB UBE2M ARHGDIA IMPA1 HNRNPA3 CCT5 UTRN VPS29 NUDT5 WDR82 THEMIS CD28 CDK5 CCT6A SLC1A4 FAM3C DBNL DYNC1H1 MCM4 PARK7 KIF23 RPS17 KDM5A TUBB4B ABRACL SORT1 ZC3HAV1 CD55 DEK ACTB PSMD13 ANXA11 C16orf54 MCM2 TEX30 RNH1 ITGB6 EFNB1 PSME2 CADPS2 DNAJA1 ALDH16A1 RHOA CAT ELMO1 MDH1 CD37 MITD1 CCT2 ABI3 RHOG LIMD1 RPS8 RPL32 PLXNB2 ILK TUBB4A COPA HRAS GART RPA1 BRK1 ATP2B1 CD4 ABI2 DHX30 YWHAQ RUVBL1 RAP1GDS1 IMPDH2 TAF7L TMSB4X ITGB1 COPS3 COPS5 DIP2B CHMP6 BANF1 STXBP3 PRMT5 SPN CAPN5 SLC30A1 STX4 PAICS NRAS LARS1 SLA CIB1 CTBP1 TNIP1 ATP1B3 ANXA6 SPTBN1 RPL4 DAG1 SEPTIN1 ZC3H13 RPL5 CHP1 HNRNPU ANLN SRSF1 RRM1 PRDX2 CAD EIF2AK2 SMC3 IARS1 RPS4X SELL PFN1 SLC7A5 ATIC COL1A1 VAT1 PLEKHO1 TTC7B CPNE1 LTA4H RAB5B ATL3 FAM168B OSTF1 MAPRE1 SMPDL3B ADAM10 YWHAZ WASF2 HNRNPD CC2D1A FARSB FIS1 GNA15 EFNB2 SMC2 B2M ABCC1 CHMP5 TSPAN7 UNC45A NOP58 ANXA1 UBA1 STIP1 STK24 ZAP70 SRGAP2 COPG1 TSPAN4 ITGB7 NUTF2 SRRM2 ARRDC1 OR14K1 JCAD SRSF7 PLEKHB2 THUMPD3 GMFG GAPDH MYO18A LIMS1 PSMD8 EMB CXCR4 POLR2A RHOF CD82 RACK1 TM9SF4 ELOC CCT4 PSMC3 HS2ST1 HSP90AB1 CEP55 SNRPD1 GSDMB RHOC HNRNPM FAM234A TKTL1 PRKAR1A UBE2C AURKB FGG TSPAN2 RAB5C NF2 DPY30 CNN2 F11R ATP1B1 CLIC4 VPS35 RTN4RL2 PSMA1 AIMP1 CAPN6 PSMA5 BOLA2 DDX19A RPL28 RPL19 FLVCR1 ITGA3 ICAM1 LAMC1 FASN HLA-G SF3B3 VPS37B HNRNPH3 DAZAP1 PRPF19 MARCKSL1 PARVB IGLL1 GNL1 XRCC6 TMOD3 ERBIN ITGA2 VPS25 EXOC4 PSMD5 PCBP1 PFAS TMC6 RPL7A TXN EIF3M CCT7 DNAJB1 MPP1 UBASH3A RPL22L1 PLIN3 SLC4A1AP FUS NDRG3 PPP1CC SLC19A1 NPEPPS DIAPH1 WARS1 ARF6 DOCK2 ACTR1A PEF1 TNFRSF8 CAB39 AP2A2 SLC4A7 EPB41 CDC37 LRRC1 H4C1 ALDOA DBN1 TMPO RPL23 NCAPD2 SLC29A1 RPL13 NCAPG EIF5 EWSR1 PARP1 MSH6 IGSF3 CTPS1 MYO1C SLC38A5 LDHB

Column: mmc2.xlsx-Final_Table-Unnamed_57
Caption: Supplemental Table 1
Genes (1128): DDX20 NRXN1 NONO RPS12 MTNAP1 PRMT5 ANP32E PTPRA CAPZA1 TRA2B TNIK POLR2A ANXA7 DMBT1 ARPC4 DDX46 TGFB1 CDK6 SND1 NEDD4 VTA1 U2SURP EFR3A RPL30 LYPLA1 DYNC1LI1 PLSCR3 WDR82 CAPN1 SOX5 HLA-A RIPOR1 H2AC14 PZP NOP56 FILIP1 VPS37C SPN H3-3B MCM4 TSPAN9 PGLS GPSM3 P3H1 CSK UFM1 SMIM24 CHMP1A ILK PSMC6 M6PR SELENOI SSRP1 EIF4A1 PSMA5 CORO1C RPL22 ATP1A1 RPS3 SRRM2 GAR1 FMC1-LUC7L2 NPM3 GCN1 TUBA3C RAP1A TKTL1 PDCD10 SUB1 GPI RAB21 PCMT1 IGSF8 ADAM15 TWF2 HNRNPU TPM4 RANBP1 ALDOA RPS27A RPL10A DAB1 RPS6 CDC123 SSB HAT1 USP5 CTPS1 TPP2 PPP1CC TCP11L2 HSPA4 CAPNS1 U2AF1L4 ARF4 CAPZB RASA3 MSN H2AX PTPRK CHMP4B DHX15 ACTR3 DDX19A C16orf54 SLC16A1 APOC3 CAND1 GRK6 TINAGL1 SLC13A4 SNRPD3 GRK2 HNRNPF HHIP HLA-B RRM1 TXN DDX5 THEMIS C12orf57 RHOH SLC12A2 PPP2R1A PLPBP RPL18 FASN SLC44A1 PSMD11 S100A10 PAFAH1B3 CAP1 TNFAIP8 HNRNPD PNP MSH6 MBLAC2 RAB8A VARS1 TMED10 ARHGDIA GNB2 STX6 LDHB CACYBP TSPAN7 ARPC3 PACSIN3 PPP1CB APRT CSNK2A1 IPO4 GMFG PPP1CA C12orf75 TOP2B PABPC1 ANLN PSMD7 RPSA HSPH1 CTBP1 G6PD COPA SNRPD1 ATXN10 CD5 ACO1 SRSF7 RP2 EHD4 CSNK2A2 RAG2 PRPF8 KRT6B GTF2I CSNK1G3 PTPN6 DGCR8 PGM1 SCAMP2 SNRPN CROCC CAD IPO9 GFPT1 EWSR1 EFNB1 ATP11C FKBP4 SRP68 CLEC4A FGA NCAPD2 NHERF2 UCHL3 AURKB TLN1 RNF20 HNRNPH3 SP100 ESD TOM1 MCM2 NAP1L4 TSC22D4 GART TSPAN2 CAPN6 PLEK MARCKSL1 ICAM1 ITGA5 PTP4A2 FIS1 CCT4 HNRNPK PDHA2 NCKAP1L YARS1 ITM2B TMSB4X EIF3L RPS7 SLC2A1 CHORDC1 SF3B3 PREP STK39 EFNB2 HNRNPL FLOT1 PHGDH SCAMP1 ENO1 ADAM10 TSPAN5 H2AC6 ATP6V1A RPL28 COL1A1 RSL1D1 CD55 NRAS CDK5 VPS4B ARPC1B LCK DEF6 TUBA1B SH3BGRL RPLP2 MIF FMNL2 CSE1L DPYSL2 DAAM1 RUVBL1 PAG1 PKN1 PLXNB2 BBS9 NDE1 S100A6 PTK7 H2AZ2 GDI2 EDIL3 ITGB1 SNF8 NUDC GRWD1 UBE2O PDZD11 RGS19 CD53 JUP FAM168B ITPR1 EXOC4 GALK1 SYNCRIP PTPRF PARP1 NCKAP1 NAPA CTNNB1 VIM SLC38A5 CCT7 RPS17 SMPDL3B RPL12 DNAJA2 ITCH PPA1 DIP2A SLA AHCY MDH1 RAP1B PRKDC ATP2B1 SNAP23 PEPD DIAPH1 FGB PDIA6 GNL1 CCT6A MIOS RPS24 HNRNPA3 RPLP0 CHST11 ZDHHC5 RPS9 VPS37B RIC8A PKP4 CDC42 CD47 NPW ADAM9 TPM3 CYRIB ARHGAP31 TM9SF2 CD63 HNRNPR RPL13A MAPRE1 FMNL1 COTL1 ZDHHC20 SLC4A7 EIF2S1 LRRC1 GOLM2 TOR3A EPB41L2 PRKAR1A PPP2R2A EXOC2 HSPA1B ZFP36L1 ANKK1 EGFL7 PTMA CHMP5 RPL27A RPS2 JPT1 F11R MPZL1 CCT2 HEBP1 SGTA HNRNPC TEX30 STXBP3 PSMD2 KIF23 PI4KA NUDT5 VPS25 MAP2K1 ATIC AKT1 GAK SLC3A2 CCNY PRKCB LTA4H PPP5C PSMD13 MASP1 TAOK1 ATP2B4 CLTA ABCE1 RNASE4 CCT5 TNFAIP3 GLG1 LIMS1 PSMC2 LAMP2 MAGED2 MAPRE2 TTC7B RHBDF2 VASN TTLL5 TRPA1 ABI1 CCT3 PPP2CA EVC OXSR1 IGSF3 PHF5A TNIP1 MDN1 CLEC1B GALNT2 B2M PRKACB MCM7 GNA15 TTLL12 UTRN UBASH3A CD28 PSMA7 SLIT1 ARHGDIB TRIM23 PRPF40A ACTG1 CD59 TMEM109 THUMPD3 SUPT16H SLC7A5 PSMA1 ACP1 HLA-C RAB8B TIMP1 TPRN ATP1B3 GLIPR2 PACS1 SRI FLOT2 DOCK2 ARHGAP45 RO60 PGK1 ARCN1 PEBP1 HSPG2 RHOG CNDP2 MAPK1IP1L SMC3 OR14K1 NLRC4 MYO1C MFGE8 ALDH16A1 SRSF6 VPS37A EIF5AL1 PA2G4 XRCC6 CUL3 SNRPD2 GNAI3 POLR2H RGN ZAP70 OSTF1 AHNAK RPS27 EFTUD2 TAOK3 ST13 HRAS CD4 GAPDH FERMT2 ITGA4 BAG2 NARS1 PTPRC ADGB GNB1 CEP55 CLIC4 COPS3 AP2A1 CD2AP GRB2 YES1 SNRNP70 SLC43A3 HSPA8 SMG7 APEH MPP1 MATR3 SLC7A1 RPL21 EPB41L5 ACTA1 CD44 YWHAE SEPTIN7 SF3B1 ITGA3 ABI3 RPL6 ICAM3 CD38 GNG11 PPIA SF3B5 VCL SLC1A4 RACGAP1 RPL15 AIMP2 TBC1D10C TARS1 RPL17 SBF1 EIF3B SLC39A14 TULP3 MICALL1 CD320 ARRDC1 MYH9 CD37 SLC12A7 DNPEP UBE2N SMC2 DNAJB1 ELMO1 CXCR4 TWF1 COBLL1 RACK1 H2AC20 PABPC4 CPNE1 RPL11 ARF1 CAPN5 MVB12A ATP1B1 SKP1 ITGB2 ABCC1 RARS1 NUTF2 HNRNPM DDX17 RAB4B ARPC5L ATL3 ITM2C STMN2 UBE2D2 ICAM2 GNGT2 LARS1 CAPZA2 EZR PGD ANK1 VAT1 BRK1 VAMP3 RAD23B RPL14 YWHAQ SRSF11 VPS28 DAG1 IST1 TUBB8 SERTAD2 RHOC SRGN TRA2A CDC42SE2 PIP4K2A TSG101 DHX9 LNPEP TM9SF4 PURA TNFRSF8 TNPO3 TARDBP DDX1 CACNA1A SRSF2 DBNL CD226 FARSB RPL8 PSMD1 PLEKHO1 CD6 TGFBR1 DTX1 RAC2 SMN2 GNG2 RAC1 THBS4 CYFIP1 PSMD8 WASF2 BANF1 NAPG BSG HLA-G SNRPE DPP6 HSPA5 CSNK2B PCYT1B DCP1A PLEKHB2 PRDX2 ANXA6 FAM234A TMOD3 DLG1 RPL32 S100A1 GSDMB TTC9C CDK2 IPO5 RAB2A AGRN ARF6 GPC2 PRKAA1 CALM2 PAICS FAM3C NHERF1 RAP2C TRAT1 BOLA2 PDHA1 CD81 LDLR GNAQ SH3BGRL3 NSF UTP15 PDCD6IP RAB10 LUC7L3 MOB1B UBE2L3 TRDN IL2RG PRDX5 RBM39 CXXC4 CD82 NSUN2 RASAL3 AASDHPPT NOL3 ARL6IP4 EEF1G BZW2 SRP72 VPS35 RNF149 STIP1 CAPG STX4 PSMC1 FSCN1 TUBB4A SCAMP4 ANXA5 ACTR1A CHP1 FLII PSMD12 RYR1 RPA1 PSMA4 ATP5F1B SLC19A1 SLC16A7 CORO1A RAB22A ACTR2 LDHA RPL24 HBA1 DEUP1 RAB1A ACTN1 CLIC1 UBASH3B ELOC CAT TBC1D10A GP1BB DNAJC13 SNRPF RHOF TMPO KIF20A SELL WASF1 LGALS9 CALR IMPDH2 COPB2 BCAT1 PALM2AKAP2 EIF2AK2 AGTRAP NUCLEOLIN CLN5 CHD4 DBN1 IFITM2 ACTB NOTCH2 TOP1 EIF3C SDCBP2 TNFRSF10B ACTN4 RIPOR2 PACSIN2 LIME1 DDAH1 OLA1 DNM2 RUVBL2 COPB1 STK24 RAB11FIP1 YWHAG AP2A2 TPI1 YWHAZ VCP TUBB4B RASA1 ITGA6 RPS5 RAB7A CC2D1A LYN CNOT1 SLC4A1AP STMN1 GEMIN5 SPTAN1 NOP58 EEF2 CEP192 PDIA3 ITGAL GOT1 ABCC4 STXBP2 ESYT1 CD7 SERINC5 ATP1A3 MCMDC2 UBE2M DSTN ABRACL RDX NME1-NME2 EIF3M CD244 SLC1A5 VAMP2 RPS26 COPS5 IMPA1 PARVB H4C1 TMC6 ACOT7 MAP4K4 PCBP2 RASA2 RPS14 INF2 PAFAH1B2 DHX30 SRSF1 RAB5C RPL7A PSMC3 NFKB1 NTN1 CARM1 DAZAP1 SLC30A1 GNG5 LRBA PAK2 PSME2 FUS CAB39 KIF5B PSMA3 HNRNPA2B1 SLK CSRP1 H3C15 GNA14 MTHFD1 ITGB6 STK10 PSMD14 HS2ST1 STS SRSF3 ITK ANXA11 ARL6IP5 TKT ASNS DCTPP1 SIT1 CADPS2 DDX3X YWHAH ZC3H13 FN1 JAM3 SERPINA12 SERBP1 AIMP1 VANGL1 LMNB1 XPO5 DIP2B GORASP2 RPL10 TAF7L WARS1 EFHD2 ALCAM RPL35 F2RL3 EHD1 BUB3 NCKIPSD LAMC1 SRGAP2 MTA2 RPL18A KDM5A MYH10 CLTC TUBB UBA1 MYL6 HNRNPA1 INCENP PTGES3 H2BC21 OTUB1 NECTIN1 RBBP4 DDX39A HNRNPH1 ITGA2B RPL3 TUBA4A DNAJA1 GNAI2 MINK1 MCM3 VPS29 RPL9 RPS4X CDC37 XRCC5 TTI1 PSMD10 RPLP1 ANXA1 NPM1 DDT MCM6 PCNA MYO18A MACROH2A1 EHD3 DKC1 CXADR SCRIB CYFIP2 KIDINS220 EPB41 PPP1R16B CHMP6 EIF2S3 RETN DARS1 ARF5 ACSL4 MME RPL5 SDF4 PARK7 HUWE1 CCT8 SDCBP S100A11 CD48 COPG1 NPEPPS GNB4 IQGAP1 ARL1 KIF11 PKM PARD3 EIF5 WDR20 ERBIN PSMD3 EIF3E MOB3A FGG NEDD4L PLIN3 GFPT2 DSG1 EEF1E1 PTPRCAP ARPC2 TSPAN15 TSPAN4 ITGB3 CCAR2 TBC1D15 KPNB1 TTYH3 BCR GNA13 AP2M1 EIF5B PFAS RPS28 NIBAN2 PTTG1IP ACTBL2 SLC38A2 MVB12B MAPK14 EEF1D NRXN3 ARHGEF2 RAN THOC2 RPL7 EIF6 UNC45A CIB1 SYNGR2 FHL1 ANXA2 RHOA FXR1 H3C1 SVIP SNU13 RPS8 CMPK1 PFKP CFL1 RPL4 RPS3A SPTBN1 ARHGAP30 JCAD ABCF1 GPA33 NF2 RALA TMC8 FABP5 FARSA HSP90AB1 FMNL3 NAP1L1 ILF2 SCAMP3 SLC29A1 RAB14 EIF3F PRPF19 AP2B1 EPRS1 PLXNA1 MYO1G PSAT1 SRP9 ECPAS CHMP4A CCDC59 GLRX3 RAB27B PCBP1 IQGAP2 RPL22L1 RNPS1 TGFB1I1 PELI2 EIF4G2 TBC1D10B VPS36 LIMD1 TRIM28 SEPTIN1 PDCD6 CLTB CNP DPY30 PFN1 DCUN1D1 STX7 UPF1 RPL13 CNN2 SLC2A14 PELP1 GSTP1 PSMC4 IGLL1 LGALS1 NDRG3 NOTCH1 KPNA2 TRIM25 AHCYL2 SEC13 UBE2C PRDX1 RTN4RL2 NCAPG GOLGA7 EIF4G1 HYOU1 TCP1 CD99 RAP2A PGAM1 HSP90AA1 RAB11B RFC4 RPA3 ETAA1 ITGA2 CTSD PLXND1 FLNA RPS10 PEF1 STOM LAMP1 TAGLN2 DEK ACLY TNFRSF1A SLC39A10 PRPS1 RAB3D GALNT7 GGT1 EMB ALDOC IARS1 ITGB7 YWHAB PRDX6 PSMC5 TSPAN14 RPL23 WDR1 EDC4 DDX21 LCP1 SFPQ RAP2B RAB35 RAB11A SNRNP200 DYNC1H1 ARPC1A ABI2 PFDN5 GLO1 RFTN1 RPL29 REXO4 RSU1 AARS1 GSPT1 USP14 TFRC PSMD5 ZC3HAV1 RAB1B RAP1GDS1 PSAP RAB5B ACACA SORT1 HELZ2 FMOD ADH5 FLVCR1 BROX RPL19 IGF2R MITD1 RNH1 PNMA2
